Source: Rummagene, which extracts columns of genes from supplementary tables. Genes are given as human symbols even where the study used another organism, and not in the table's order.

Genes (83): ACTG1, ARHGEF6, ARHGEF7, ARPC1A, ARPC2, ARRB1, ARRB2, BCL2L14, CBR1, CBR3, CDC42, CDH1, CDH11, CDH3, CDH5, DSC1, DSC2, DSC3, DSG1, DSG2, DSG3, F2RL1, FLT1, FN1, GRB2, HIF1A, HPSE, ITGA2, ITGAV, ITGB1, ITGB2, ITGB3, ITGB4, ITGB5, ITGB6, ITGB7, ITGB8, KDR, LIMK2, MAPK1, MAPK3, NOS1, NOS2, NOS3, PGF, PLA2G4A, PLCG1, PLCG2, PTGES, PTGES2, PTGES3, PTGIS, PTGR1, PTGS1, PTGS2, RAC2, ROCK1, ROCK2, SLC16A1, SLC16A10, SLC16A3, SLC16A5, SLC1A3, SLC1A5, SLC27A4, SLC27A6, SLC2A1, SLC2A10, SLC2A12, SLC2A2, SLC2A3, SLC2A5, SLC7A1, SLC7A4, SPP1, TBXAS1, TJP1, TJP2, TJP3, VEGFA, VEGFB, VEGFC, VEGFD
Column: 12864_2025_11397_MOESM4_ESM.xlsx-Supplemental_Table_1-Supplemental_Table_1_Differential_expression_results_for_86_test_genes_for_various_fetal_group_contrasts; 12864_2025_11397_MOESM4_ESM.xlsx-Supplemental_Table_1-Unnamed_8; 12864_2025_11397_MOESM4_ESM.xlsx-Supplemental_Table_1-Unnamed_16; 12864_2025_11397_MOESM4_ESM.xlsx-Supplemental_Table_1-Unnamed_24; 12864_2025_11397_MOESM4_ESM.xlsx-Supplemental_Table_1-Unnamed_32; and 8 more

Genes (96): ACTG1, AKR1C3, ARHGEF6, ARHGEF7, ARPC1A, ARPC2, ARRB1, ARRB2, BCL2L14, CBR1, CBR3, CDC42, CDH1, CDH11, CDH3, CDH5, DSC1, DSC2, DSC3, DSG1, DSG2, DSG3, DSG4, F2RL1, FLT1, FLT4, FN1, GAPDH, GRB2, HIF1A, HMBS, HPRT1, HPSE, IPO8, ITGA2, ITGAV, ITGB1, ITGB2, ITGB3, ITGB4, ITGB5, ITGB6, ITGB7, ITGB8, KDR, LIMK2, MAPK1, MAPK3, MAU2, NOS1, NOS2, NOS3, PGF, PLA2G4A, PLCG1, PLCG2, PTGES, PTGES2, PTGES3, PTGIS, PTGR1, PTGS1, PTGS2, RAC2, ROCK1, ROCK2, RPL32, RPL4, SDHA, SLC16A1, SLC16A10, SLC16A3, SLC16A5, SLC1A3, SLC1A5, SLC27A4, SLC27A6, SLC2A1, SLC2A10, SLC2A12, SLC2A2, SLC2A3, SLC2A5, SLC7A1, SLC7A4, SPP1, STX5, TBXAS1, TJP1, TJP2, TJP3, TOP2B, VEGFA, VEGFB, VEGFC, VEGFD
Column: 12864_2025_11397_MOESM4_ESM.xlsx-Supplemental_Table_3-Supplemental_Table_3_Gene_names_column_A_and_gene_grouping_assignments_column_B

Paper: PMC11927291
